Paper: PMC8455334 (part 2 of 3)
Gene lists read by software from the paper's tables and supplementary files (Rummagene). Names were converted to human gene symbols, whatever the organism studied; row order is not kept.

Column: 41397_2021_237_MOESM2_ESM.xlsx-Table_S2-Unnamed_65
Caption: of these were deemed to pass the stringency criteria required for predictive value (Table **S1A–E**)  Supplemental Tables
Genes (359): PGAP4, KIF6, PPP1R3A, AGTR2, ADAMTS20, ABCC8, CSNK1E, CCKAR, HNF1B, COL23A1, HOPX, NEUROD1, LONRF2, PLPP5, SSTR2, WNT5A, NYAP2, ARSB, TADA2B, ST6GALNAC5, YIPF6, MINDY2, SEL1L3, TRNP1, ATP2B2, CNTN4, ADH6, PAQR6, PPIL2, TREX1, ETV1, IGF1R, C8B, SIGLEC1, HGF, PSMD9, COL6A6, FANCI, GMNC, CD79B, NNAT, EYA4, EPHA10, PAK5, USP43, MAGEA3, CAMK1, DIP2C, LARP1B, KLHL41, ARHGAP31, FOXP2, ADAM23, CTNNA3, DIO2, PEAK1, TAPBP, HOXD1, FLRT2, SAMD5, NECTIN1, TADA3, SLC22A12, ZNF791, PGAM5, NEFL, SLC12A1, MGAT4A, TSPYL1, ITPK1, GLP1R, CCDC171, DAG1, PRAMEF11, CGN, CASKIN2, OTOF, AKT2, SEC16B, SNTB1, SOX15, CIBAR1, TMPRSS3, MUSK, CES2, UBL4B, MACC1, TMPRSS11D, HIVEP3, INPP4B, KERA, B3GALNT2, CRP, FIGN, HCAR1, AKAP4, ELOVL5, LILRB4, PIWIL1, DSC1, DARS2, ADAMTSL3, ZIC3, ARID1B, MT4, DCAF10, PTK7, C11orf68, KLHL8, HECTD2, ENTREP1, TTLL7, LAMA4, ZNF660, DLEU7, SCN9A, RBBP9, USP36, FAM149A, ERGIC2, POLE4, EIF3F, KRAS, MYO7A, PCDH17, MT1H, PDZD7, NKAPL, NPY2R, C2CD2L, GALNT18, ARHGEF12, FOXP1, DUSP6, ZNF385B, SNX20, OSBPL1A, NLGN1, NPC1L1, FARP1, SLC29A2, DEFA6, CLIC6, HERC6, MRGPRX4, BLOC1S6, SERTAD4, MTG2, CXCL10, MRPS10, RORA, GSC2, ATF6B, PIEZO1, ACOX1, PLCE1, ANKRD30B, ZNF428, PCDHGC3, PSG6, TBXA2R, TMEM126B, BLVRA, MRAP, CCL28, FBXL18, CDC14B, SEMA6C, OR13C4, ABCA12, OR4D1, AJAP1, KLHDC7A, FAM171B, TMEM141, GPSM2, MS4A4A, ANPEP, WFDC2, ASAH1, IMMP1L, CPE, ADAM12, ZNF235, TRIM25, RNF144A, RHBDL2, SLCO1A2, ATXN7L1, ANGPT2, CYP39A1, MFN2, REPS2, TRAK1, NCBP3, ETNK2, HOXD4, KDM5B, ANKH, PAH, TNNI3, MUSTN1, ACE2, SUN1, MTMR7, FOXO3, PAWR, SERTAD1, LATS1, LIX1, SLC25A19, CCL7, CLIP1, ADAD1, ZNF430, MAPKBP1, LYNX1, RGS5, DUSP15, DRD4, MAP3K13, MDK, SLC44A5, KBTBD7, C1QTNF6, MOV10L1, ASMT, JADE1, KLHDC7B, PRPH, ZNF555, MAP9, MT1X, COLGALT1, TEX11, KPNA1, OGFOD3, AFF4, ADD3, SOFU1, BTG4, LIMD1, C16orf78, UBTF, TCP10L, RBCK1, ARMC8, IQGAP3, PRR14, SAMD3, LRRC49, CCDC150, NRDC, EXOC5, RNASEH2B, CASS4, SMPDL3B, RNF185, TMEM132B, KLHDC10, COL25A1, GALM, SHFL, MYLK3, CALHM3, PHGDH, ACR, KCND3, NTM, CASR, MFAP3, SAMD13, LONP2, ADARB1, GRID2, FGF11, ITPKB, LACTB, NCR2, CHST9, SLC22A8, ZNF385A, EID3, RBM33, LRRC43, CCBE1, SPATS2L, KRTAP9-9, UBE3A, TMEM67, FAHD1, HSD17B12, SLC4A10, C1QL1, GNAS, LAMA3, SLC35E4, TFAP2A, NSG1, MARCO, EPB41L5, PLCL1, APLP1, ZKSCAN1, PLN, IL4I1, COMMD7, SNTG1, CRYZL1, TUB, BCL7A, CAPN6, UGT1A6, NKPD1, FLVCR2, SRSF8, GJB3, S100A16, NPM2, WWOX, PARP12, MPHOSPH8, AKAP14, NNMT, FAM177A1, MYT1L, RRP36, TRIP10, KIF9, PARP14, DLGAP4, CDHR3, TLCD5, IKBKE, FAM47A, CKAP4, FBXO33, EPHB2, FGFR1, ACRV1, CEP120, SLC5A9, VKORC1L1, TH, CYLD, C5orf24, AQP2, LAMC1, ALOX12B, TTC22, BCL2L14, KCNK10, TMEM255A, PARP16, DNAI1, PALM, ELMOD2, CNKSR2, SARDH

Column: 41397_2021_237_MOESM2_ESM.xlsx-Table_S2-Unnamed_71
Caption: of these were deemed to pass the stringency criteria required for predictive value (Table **S1A–E**)  Supplemental Tables
Genes (337): CCDC125, GNRH1, SNTB1, TENM4, PLAC8, RAB11B, IVNS1ABP, SLC40A1, ABHD5, FNDC3A, MAEL, WDR97, CTSW, FAM174B, SYTL3, RFTN1, LDLR, MST1, VSTM2A, G3BP1, TMEM109, PSG2, IRGQ, PAOX, USP36, BACH1, APIP, ARHGAP19, PHKA2, ZNF226, IRF2BP2, IFT25, PFKP, KIF9, PFKFB2, BMX, ANKRD40, ACOX1, PPP1R12B, CACFD1, SLC16A5, PVRIG, APOB, PTPRB, SLC66A3, TNNI2, SFRP5, TMCC3, PLA2G3, PLPPR5, ZNF516, CXCL8, ARG1, CCL27, PNLIPRP2, KLF7, KLF8, ZRANB3, CCL5, ITFG2, EXOSC6, KIR2DL3, RUSC1, FAM171B, SNRPN, USP21, DAPK2, NOL6, RECQL4, PILRB, OSBPL2, CSRP2, STARD10, SRSF7, MAF, RALBP1, CKLF, MEGF6, GCH1, HIVEP3, ADCY4, PITX1, MFN2, FBXL18, HES1, NPHP1, C2CD4B, CDIP1, DHDH, ZBTB42, CRIP1, RMDN3, TIGD5, UBXN2B, MDFIC, HDLBP, PTPN9, SLC20A1, SCIN, DRAXIN, CEBPD, KDM2B, TMEM38A, ADO, LPAR5, PABPC1L, LIG3, STK4, GPHB5, HIP1, ACTL6B, CPM, APOBEC3F, ZNF230, HECW2, ACOX3, NPBWR2, DNAJC3, CD55, SMAD3, PAPSS2, COPA, DIXDC1, GNAT2, TATDN2, RASA3, KLHL7, MAN2A2, ATE1, CERCAM, CHST4, PHACTR4, IRX5, KIR2DL2, STK40, DLAT, OTUD7B, SLC45A4, DACT1, TLL2, MRPL39, GNLY, RNF187, FIZ1, AMELX, SLC1A7, SCAF11, MINK1, KIR2DS5, TAB1, ZNF836, HTR6, ZNF594, RPL28, FBXO38, CISH, ADGRG5, CARD14, EPHA3, TMX4, TMEM74B, KIR3DS1, CPLX2, HIGD2A, IFRD1, PCNX1, MPZL1, BAIAP3, RAB26, FAM107A, TFB1M, BANF1, SAP30L, SPN, TARP, COL5A2, TBXA2R, SOCS2, NRROS, KCNQ5, CRTC3, IRS2, FAM76B, KMT5A, MPZL3, KIF1B, NRP1, EXTL3, CLSTN2, MSRB2, BHLHE40, SLC20A2, MSL1, ACSL5, PUDP, BCL7B, MRPL49, SP3, ZNF25, STING1, NSMCE4A, KCTD20, PPME1, ABHD6, ZNF765, SLC19A1, MAP4K4, UBE2A, MME, NLRP1, DOCK5, PSMD6, SMAD7, NEUROD2, PTPN2, ZNF589, FUT6, STOM, FANCB, DRC7, TM9SF4, KDM5B, PRSS23, ZNF850, IGF1R, DNAAF3, TOR3A, ITGA10, CCDC92, NIN, TJP2, TERF2, ATP13A2, SCEL, SREBF2, SERPINB3, PDHA2, COX8A, NUP62, TET2, SIVA1, HOXC4, ARHGEF40, GAREM2, IL5, SLC4A7, RTN4R, INTS15, NAA50, KAZALD1, APRT, TIMM22, PPIL6, SACK1A, GOLPH3, ARHGAP6, TAL1, DACH2, ATXN1, PPP2R3C, GNMT, SLFN11, CFAP45, ERBB3, DDX10, EVL, EXOC5, C19orf12, CELF4, ARMC6, IL1R2, CYP26B1, CYYR1, TMEM39B, RNF6, MCM9, VSIG10, BAIAP2, MMP9, WDR31, TBC1D19, DRICH1, ZNF219, NDST1, LANCL2, KDM7A, LRRC8A, SRGAP1, GPR68, IKZF2, FTCD, MAP2K7, PRR5L, SOX21, TMEM147, INKA2, PM20D1, PTPRA, SH3RF3, PDE4B, PEX11B, PELI1, CFAP43, PEX14, MPZL2, NKG7, RNF144B, CITED2, DUSP7, KLHL25, SEC22B, FASLG, CYP4F3, IDS, NAPG, MAX, CPD, ADRB2, PROCA1, TIMM29, TOMM40, IRAG1, PTGS2, MRAP, CNOT4, PGGT1B, CAPN2, MRS2, KLC4, TRD, SEMA4F, DIO2, DIMT1, PYHIN1, PDK3, ARHGAP39, FMO5

Column: 41397_2021_237_MOESM2_ESM.xlsx-Table_S2-Unnamed_77
Caption: of these were deemed to pass the stringency criteria required for predictive value (Table **S1A–E**)  Supplemental Tables
Genes (259): PDK3, SFTPC, PHGR1, RTN4IP1, TSNAXIP1, PHF20L1, CD46, SNCA, GSDMB, WDHD1, IL1R1, PERP, ZNF521, HS6ST1, ANKRD39, LRRK2, ARHGEF38, SACK1G, NR5A2, SRRM4, IDH2, MLX, FBXL6, NUFIP2, OSBPL5, BRWD1, SOX6, TMEM256, GTF2A1, ADRA2C, ATP9A, SLK, RNF187, KRAS, ZFYVE16, ATP11B, AFDN, CRHR1, SNX3, PIK3R5, MATR3, FUS, C1QTNF6, CASR, CABLES1, SNRNP200, TFDP1, KIF7, ACSF2, LONRF1, SLC44A1, CD28, FIS1, SMC1A, NRXN3, RGS9, UQCR11, TMED9, ELL2, ARL4A, PFDN6, LHX4, MAP3K2, FARP1, WDR26, HDAC9, HYCC2, ZAN, RRH, WDR59, DMPK, ABCB9, CRX, OSBPL8, ACY3, ZHX3, STX6, LZTFL1, DYNC1I1, TM9SF3, FSD1L, SEC62, ARF6, SKIC3, CDC5L, OR7A10, TINF2, TCP11L2, PSEN1, ASIC1, NFX1, ANKRD35, FGFR1, VIPR2, STK38L, CD2AP, ASB13, INTS14, ATAD2B, CALM1, PPM1A, MBNL3, OR1J2, ITGA2, JPH2, ST6GALNAC5, HEXD, ARHGEF12, CCIN, SLC2A1, RAVER2, CDK13, MKS1, ADAMTSL3, FEM1C, DRD4, ITGB1BP2, ERBB3, DPF1, RPS15A, CTNNAL1, FGGY, CHD2, TMEM272, PPP4R4, CSHL1, YIPF2, STARD9, GYPA, YOD1, ISG20L2, SEC14L4, RNF11, RAB3IP, FBXO30, ATP5MJ, SRGAP3, SPECC1, XK, EFEMP1, RIOK3, ANK1, NOL6, CHRM3, YPEL2, IL18BP, ALCAM, SEL1L, COL4A4, MAN1A1, ZC3H13, GSTK1, GSTM5, BRD10, RNF31, CREB1, PDCD10, ARHGEF4, PBX2, GGT5, LHX9, NDRG3, CRB2, PGR, FN1, SLC8A1, CISD2, MUC12, TMC5, SPRED1, HOOK3, ANGPT2, TRIP12, PCNX1, C16orf46, MYOG, GHRHR, SELENOT, TMEM170B, SWT1, GPR3, FAM186A, PGAP2, CLCN2, ITPR2, SEC23B, USP9X, PPP3CA, TTN, GAB1, EPRS1, POLR3G, JSRP1, IL36B, LIMS3, ABCA1, PDE6D, CGN, VWA1, DNAI3, DNA2, DCUN1D3, FLRT1, LIMCH1, ADARB1, WDR37, SRSF1, TNRC6A, PRKCE, MSI2, PANX3, GTF3C3, PAPOLA, DNAJA4, CGRRF1, PPP1CB, SLC10A7, USP12, ALS2, ACKR5, TEAD2, HES6, ZNF683, PKN2, NOX1, MRTFB, RB1CC1, RBX1, NXPE3, HDAC6, ZRANB1, ATP2B1, CHMP1B, TRAK2, AVPR1A, BNIP3L, UBN2, GARIN3, TSPAN12, KAT2B, GLIPR1, MTA2, DENND2C, VPS33B, GRIK2, OR2L2, RANGAP1, ALDH3A2, CCSAP, ARHGAP22, AGO2, NUDT4, CCL13, PEX11G, DRC11, MAP7, ACOT4, GNRH1, YIPF6

Column: 41397_2021_237_MOESM2_ESM.xlsx-Table_S2-Unnamed_83
Caption: of these were deemed to pass the stringency criteria required for predictive value (Table **S1A–E**)  Supplemental Tables
Genes (483): LRRC8A, SYNM, FKRP, EIF3B, RORA, SMARCA4, COQ4, PRELP, TMEM109, FPGS, CFAP68, SFXN4, ANKRD13C, DMP1, RIBC2, CARD10, ARL6IP6, TP53I13, PDPN, RMC1, ZSCAN2, TFG, PUF60, TSC22D1, TRPM8, ATIC, CDKAL1, DRC8, CAD, SLC39A13, BAZ1A, ADCK2, NOP56, INTS9, NOS1, CES3, ZBTB34, NDUFB3, NDRG3, FEM1A, SBF2, AAK1, GNAI3, SPAG17, ELAC2, PCBP2, ELOVL5, TMCO4, OGG1, B3GNT5, SYNJ1, HACL2, MYT1L, TPSAB1, LGI1, STAB2, LRRC27, TMEM63A, WDR1, LOC728743, IKBKB, TMEM71, ZNF335, CD320, RNF145, QTMAN, SLC30A1, NSD2, MRPS2, TDRKH, CDK5R1, C18orf32, TSPAN2, SMG9, SNX13, B3GNT7, NIPBL, POLRMT, BOLA1, CASP8AP2, CCDC148, SYNPO2, PI4KB, NFATC3, FNDC3B, ARVCF, GMDS, SRM, TMEM72, APOH, SYTL1, ZNF554, DHX30, TLE4, RAB37, NSG1, MMD2, MYL10, RNF141, SLC25A29, ATP11A, IFT25, IKZF3, ENO1, PDCD11, P3H3, TMC8, CC2D1B, ARHGAP24, PLD6, HIRIP3, PLCG1, TMEM201, SF1, KPNA1, TMEM168, NAPRT, PRG2, CCDC40, DCAF13, SEZ6, POMT1, ESYT2, ZNF526, MPIG6B, EPB41L4B, BCL2A1, UNC13B, LY9, ALDH1B1, CARF, TMED5, CCDC86, HNF4A, ACAD10, MZF1, TASOR2, NUP210, EVC, TRERF1, MAP1LC3B2, KCNK10, FAM53A, LY96, SCRN3, LTBP4, RBFOX3, PXK, VAPA, ASPH, RABGGTA, GTF3C2, TET2, OR3A1, ERCC6L, HDGFL2, DHCR7, INTS8, TRPS1, TGM2, PPAN, PANK4, PHC3, TBCD, NCS1, RCBTB1, MOSPD2, MECR, HSPBP1, RAP1A, SAMD14, RCC1L, RAB40C, NABP1, SOS2, EVA1C, PMPCA, SLAMF1, LAS1L, SFTA2, QKI, CLIC5, ZBED8L, RNMT, MIER1, ELOF1, TFEC, PIEZO1, GRM8, DRD3, KXD1, SFT2D1, RUSF1, FGF22, SYPL2, IGSF10, NTN1, EXOSC3, SLC25A38, MYCBP, PRPF31, C1RL, CEP128, HSD17B11, PPM1D, HACD4, FBXO31, SARS2, IMP4, CSPG5, DDB1, MINDY3, EIF1, ARHGAP11A, CDC40, GPI, ACSF3, AP2A2, PTCD1, DEF6, APEH, PLA2G4F, UBE2K, LETM1, PPM1G, MDH2, SAMM50, KLK4, FAM174B, DHX29, POLH, CDK13, PKLR, TRMT1, REN, NKAIN1, CACNA1I, MTM1, TBC1D13, LMBRD1, MFNG, TOP1MT, C1GALT1C1, DUOXA2, FITM2, ELAVL4, BET1L, LAMTOR3, MCPH1, NPIPB3, PRMT7, BCAN, EXOSC4, RAB3B, DHDDS, ZIC2, STAC, PSG1, CLN8, GK, RETREG3, KIF5C, RC3H1, SLC5A4, CDC25B, TRIQK, SIGMAR1, PWP2, ABCD4, NELFA, QTRT1, SHC3, HIF1A, CHRNA4, TM4SF5, FXN, CRK, EIF4ENIF1, BROX, CD6, ENDOG, SEMA4G, CA9, EFCAB13, SDR9C7, ILF3, TMEM97, KLHL2, PDE6B, HYCC2, USF3, BICD2, IL11RA, ATP10A, ZBTB40, TRAP1, AP3D1, CIMAP1D, GNG10, HTRA1, NAXE, SLC35C1, STK38L, LRRC39, VPS35L, ASB10, RAI1, FUS, SPG7, LATS2, PCSK7, ZNF512B, CYB561, PDCD1, ME2, TEX264, YARS1, BLTP3B, ZNF169, DRG2, VASH1, N4BP2L2, PHTF1, ITGB4, RPS27L, DCAF8, L3MBTL1, FSD2, PSMD2, PGAM5, STK11IP, NDUFB10, YIPF2, PRRX2, SHMT1, ABCF2, DDX17, DCAF1, HSBP1, IPMK, GAD2, RGN, TBL3, FMN2, DNAH9, DIPK2A, HRAS, ZNF160, P2RX7, VEGFA, TMEM259, SH2D3A, SKIC3, NES, CBX6, ACAP1, PPP2R5A, RNF17, USP36, NEK11, CALML3, SRRM1, STYXL1, RPS19, SYT15, DDX54, TMC6, LCA5, UBE2D1, TAF3, SMPD1, PTPN7, MAML3, KCND3, KCNA10, ADRA2C, INTS11, ABCF1, PCNX2, ALKBH5, RNH1, CAMSAP1, DRC1, HBP1, KDSR, PELI1, SH2B1, BMP2K, SEMA6D, TEAD2, ADAMTS6, HTRA2, NUP93, VARS1, CEP43, GIPC3, SNRPA, KCNN4, ZCCHC4, MCL1, UBE2B, MAP4K1, EIF4G1, PELP1, RNASE4, VAV3, EXOC6, MYO9A, NPAS4, PPP1R9A, OR51I2, NDUFV1, PTCD3, EDF1, ECHDC2, OBSL1, CXCR3, MAZ, SUPT20H, ZNRD2, HNMT, ATXN7L2, FMNL2, MED6, VPS4A, NOXO1, RAB33B, FOXP4, LRRFIP1, POLDIP2, ACAA2, EIF5A, AGXT2, XYLT2, B3GAT3, DHX40, TMEM129, SMCR8, UNC13A, DBP, RHOT2, PPP2R1B, RDH11, SMYD2, MIEF2, SYDE1, SUN2, EXT1, JADE2, TXLNA, BCOR, FARSA, APOA5, ERI2, A2ML1, ANXA7, DDX28, CLEC2B, C6orf52, LIMS1, TBX3, YLPM1, TNFRSF25, LRP11, ANKMY1, PUS1, LILRA5, SNX17, LRRC41, LIME1, BIN1, USP11, S100A8, NEK1, LRRC17, TRAF3IP3, DBT, NCAPH2, IL16, MAP2K2, ADM2, METTL13, SIVA1

Column: 41397_2021_237_MOESM2_ESM.xlsx-Table_S2-Unnamed_89
Caption: of these were deemed to pass the stringency criteria required for predictive value (Table **S1A–E**)  Supplemental Tables
Genes (200): APOC4, SLC6A6, ATAD2B, SEZ6L, ERVV-1, TAF6L, TAS2R13, FRMD4A, UQCRB, CCDC150, HECW2, TRNAU1AP, SCN3A, RHOBTB3, VIL1, FCRLA, VPS37D, AKT2, SLC37A1, SCARA3, TMEM230, SERP2, SETD6, MAG, NPDC1, LYRM2, TSR1, RIMBP2, CALHM5, MYO16, ZIC1, SREBF2, HYI, BANK1, MAP7, BFSP1, CCDC17, TGIF1, CD79A, ZNF148, LATS2, ZBED2, LOXL1, COLEC10, PPM1H, TXLNB, ATXN2L, SLC35D4, SLC22A7, RPL38, EGLN3, PHKG2, SLCO1A2, MRPL19, NSL1, GUCY1A1, DUSP4, MTRR, PIK3CA, TMEM218, HTR2B, PLEKHB1, ATRNL1, ESRRB, TRPV4, CALM2, KIF7, MEDAG, HAUS2, RASGEF1A, ATP1B4, ZNF25, ESR1, NPAT, LSM14B, MMP11, NKX3-2, RFC3, CDC50B, CMTM4, CNDP1, TTLL5, MPL, BHMT, TJP2, TUBA4B, MBTPS1, ASPG, CSNK1G2, SPRED1, FAM47A, CCR6, YEATS2, MROH7, PLIN2, GNL3L, EXOC3, WDR88, CETP, ZNF19, MEAF6, CCNO, SULT1A1, MUC4, CFAP92, ZNF703, MTSS2, ZFPM1, FER, RPL37A, CARD14, CASP14, TAC4, PIGT, CD72, MFN2, DHRS11, BHLHE40, SNAPC4, NAV1, WNT9B, HDDC2, KIF16B, C6orf118, ERG, DNASE1, PDIA2, COG1, XIAP, PIP5K1A, RYR1, ZSCAN20, HPGD, PSG2, ZC3H7B, SYPL1, NKAPD1, AURKA, XRCC2, AAGAB, FBXW12, CREM, CTDSPL, ADAM17, LTBP1, TNMD, ITGB3, NDUFS1, PSMD10, OR2W1, PLCXD3, ZFHX3, ELF3, DUSP7, CCDC9B, CD1C, TNN, ZNF219, GAD1, RAD54L, C1S, PREP, SH3RF2, PHOX2B, POLE3, IFFO1, TERF2, STRADA, MGLL, PPP2CA, SMARCA2, SMTN, SMC3, MASP2, CCDC50, SERPINA9, MINDY1, MYO6, EHF, ST3GAL3, UBTD2, SLC30A2, PPP2R2C, YAE1, MAGEF1, MED23, HLA-DOB, NTRK3, LRRC40, SOCS1, LHCGR, PCNP, SUCLG2, BICD1, GRHPR, KHDC1L, ERICH1, PIGO, ARHGEF11, NLGN3

Column: 41397_2021_237_MOESM2_ESM.xlsx-Table_S2-Unnamed_94
Caption: of these were deemed to pass the stringency criteria required for predictive value (Table **S1A–E**)  Supplemental Tables
Genes (370): IL4I1, KRTAP9-9, CKAP4, PAQR6, PGAM5, SLC25A19, NPM2, KCNK10, C8B, SEPTIN12, GRID2, DSC1, ELOVL5, TNNI3, TMPRSS3, CCL7, CASS4, ITPK1, SUN1, COMMD7, MACC1, LACTB, PDZD7, MARCO, AKAP14, DEFA6, SLC29A2, ELMOD2, RBM33, COL6A6, ENTREP1, AGTR2, SLC22A12, LGALS7B, YIPF6, AQP12B, COL23A1, ARMC8, TRIM25, FARP1, RHBDL2, DRD4, B3GALNT2, SNX20, SEPTIN4, LAMA3, CCL28, GALNT18, MINDY2, PSMD9, CHST9, RBBP9, TRAK1, DCAF10, AKT2, TUB, BLVRA, DLEU7, DNAI1, KCND3, SAMD3, FOXO3, ARSB, TEX11, PCDH11Y, ITPKB, CCDC171, ANKRD30B, WNT5A, CES2, MT1H, GMPPB, CYLD, CNKSR2, MYLK3, PLCL1, TADA2B, DIO2, TADA3, TBXA2R, RNASEH2B, SAMD13, ACOX1, KBTBD7, NECTIN1, FAM149A, ACRV1, ARHGAP31, DMRTC1B, TBC1D8, PRR14, EXOC5, LILRB4, FOXP1, SMPDL3B, KRAS, PRAMEF11, TMEM126B, ADAMTSL3, ETNK2, IKBKE, ZIC3, HOXD1, SARDH, FAM177A1, HERC6, MRPS10, PCDHGC3, HGF, SSTR2, CLIP1, WFDC2, LONP2, MFAP3, SLC44A5, DLGAP4, NSG1, CIBAR1, LATS1, NRDC, ZNF286A, HECTD2, ADD3, MDK, TCP10L, MAP9, CD79B, FBXO33, LYNX1, ADAM12, MAP3K13, BCL7A, CASKIN2, ZNF235, GMNC, TMEM255A, C1QTNF6, MRGPRX4, TMPRSS11D, NNMT, SERTAD1, DIP2C, SHFL, MT4, CGN, CCBE1, CCDC150, HNF1B, IQGAP3, IMMP1L, EPHB2, KIF9, CTNNA3, GSC2, PIEZO1, KPNA1, SEC16B, CRP, ERGIC2, SEL1L3, LRRC43, PARP14, LARP1B, ATP2B2, KLHDC10, HOXD4, NKPD1, PRPH, FLRT2, C5orf24, ABCC8, DAG1, NLGN1, C11orf68, NPC1L1, OGFOD3, EPB41L5, PEAK1, FAM47A, MFN2, LIX1, CSNK1E, ANGPT2, HCAR1, AQP2, ADARB1, PLCE1, GALM, CYP39A1, RNF144A, MTG2, OSBPL1A, FIGN, GJB3, REPS2, KERA, TRNP1, CAPN6, SRSF8, CXCL10, LIMD1, C2CD2L, SAMD5, CALHM3, SOX15, CDC14B, APLP1, KLHDC7B, ZNF660, OR4D1, MGAT4A, ACE2, MYO7A, CEP120, CPE, NCBP3, CNTN4, HSD17B12, AJAP1, FGF11, CLIC6, PARP12, S100A16, PALM, EID3, KLHL8, PGAP4, SIGLEC1, TTLL7, NEFL, NNAT, PARP16, OTOF, SLC4A10, ZNF791, NKAPL, TTC22, LAMC1, PLPP5, NPY2R, ASMT, DARS2, GLP1R, ZNF385A, VKORC1L1, EIF3F, PSG6, FANCI, RNF185, INPP4B, ETV1, ZNF385B, ALOX12B, RORA, TLCD5, FBXL18, NYAP2, PPIL2, GNAS, MT1X, TREX1, KDM5B, TRIP10, ANKH, ARHGEF12, PIWIL1, PAK5, ANPEP, POLE4, RRP36, SERTAD4, MRAP, FOXP2, MOV10L1, C16orf78, TAPBP, SNTB1, PPP1R3A, RGS5, NCR2, SEMA6C, UBL4B, AFF4, JADE1, BCL2L14, HIVEP3, AKAP4, FAM171B, COLGALT1, FGFR1, UGT1A6, EPHA10, LAMA4, PTK7, USP43, KLHL41, MUSTN1, ZNF555, MS4A4A, SLCO1A2, WWOX, CASR, MUSK, UBTF, GPSM2, PAH, SCN9A, ATF6B, PLN, ZNF428, CDHR3, LONRF2, SLC35E4, TMEM132B, ACR, ZNF430, MTMR7, SLC5A9, SLC12A1, SEPTIN3, NTM, ADH6, TH, ADAD1, SNTG1, TSPYL1, CAMK1, MAGEA3, COL25A1, PCDH17, NEUROD1, LRRC49, UBE3A, HVCN1, OR13C4, TFAP2A, KLHDC7A, DUSP6, PAWR, ADAM23, HOPX, SPATS2L, DUSP15, ST6GALNAC5, SOFU1, RBCK1, MPHOSPH8, ADAMTS20, USP36, PHGDH, CRYZL1, ZKSCAN1, ATXN7L1, KIF6, BLOC1S6, ABCA12, BTG4, CCKAR, TMEM67, TMEM141, C1QL1, MAPKBP1, IGF1R, EYA4, SLC22A8, FAHD1, ARID1B, FLVCR2, ASAH1, MYT1L

Column: 41397_2021_237_MOESM2_ESM.xlsx-Table_S2-Unnamed_96
Caption: of these were deemed to pass the stringency criteria required for predictive value (Table **S1A–E**)  Supplemental Tables
Genes (343): FANCB, OTUD7B, SLC4A7, MAF, ATP13A2, PFKP, TBC1D19, DACT1, FNDC3A, IFRD1, MMP9, FASLG, ARHGAP39, DAPK2, APIP, RAB11B, HIVEP3, EPHA3, SEPTIN6, SFRP5, RFTN1, PTPRA, DLAT, CCDC125, CPLX2, PEX14, USP36, FBXL18, ZNF836, KCNQ5, SLC40A1, TARP, IFT25, CAPN2, LIG3, RNF6, INKA2, NPHP1, MSRB2, APOBEC3F, GNMT, ABHD6, CISH, PDK3, TIMM29, SLC16A5, COX8A, HTR6, ATE1, KIR3DS1, CERCAM, PTPRB, C2CD4B, MRPL39, RNF187, PRR5L, OSBPL2, CTSW, DACH2, ANKRD40, TMEM109, EXOSC6, PAPSS2, MFN2, PNLIPRP2, ADCY4, TAB1, PLPPR5, STK40, PEX11B, ARHGAP19, MAN2A2, PPME1, CFAP43, PDE4B, USP21, RPL28, KIF1B, CPM, ZNF589, DHDH, ARHGAP6, CEBPD, ZBTB42, COPA, KIR2DS5, RHOXF2B, TRD, KIR2DL3, HOXC4, KIR2DL2, SCAF11, SAP30L, BCL7B, GOLPH3, CYYR1, STARD10, HDLBP, SYTL3, CYP4F3, MME, MPZL2, KDM7A, TFB1M, CACFD1, IRGQ, PTGS2, STING1, ZNF765, TOR3A, RMDN3, TJP2, TAL1, TENM4, MAP2K7, ADRB2, CFAP45, FIZ1, DNAAF3, TBXA2R, LANCL2, MRPL49, NDST1, MST1, PDHA2, CCL27, APOB, SRGAP1, PLA2G3, TM9SF4, DIO2, SIVA1, UBXN2B, CCDC92, PFKFB2, NAA50, ADO, GNRH1, BAIAP2, MDFIC, ACOX1, PRSS23, ABHD5, CELF4, EXOC5, VSIG10, TMEM74B, TMEM39B, KLF7, WDR97, DUSP7, FBXO38, ARL17B, PUDP, MRAP, FTCD, HES1, RNF144B, NLRP1, ZNF219, CXCL8, PSMD6, DDX10, TMEM38A, FAM76B, G3BP1, TNNI2, BACH1, MPZL1, ITFG2, IL5, ZRANB3, TIMM22, IRX5, STK4, KCTD20, NRROS, BANF1, IRAG1, FMO5, SOCS2, LRRC8A, CARD14, DNAJC3, FUT6, SLC1A7, TLL2, MAX, GNLY, ACTL6B, MPZL3, ZNF594, IDS, GCH1, IRF2BP2, SLC20A1, CRTC3, DOCK5, PROCA1, EVL, NOL6, ADGRG5, ZNF230, SLC20A2, SP3, SOX21, TIGD5, SNTB1, IVNS1ABP, ZNF226, WDR31, FAM174B, TERF2, PM20D1, APRT, MEGF6, RAB26, SEC22B, GNAT2, CKLF, IKZF2, BMX, CRIP1, CHST4, PPIL6, SREBF2, PITX1, SAP25, SLC66A3, MAEL, ZNF850, SMAD7, RALBP1, PLAC8, PELI1, MSL1, KAZALD1, CCL5, NPBWR2, IRS2, SPN, KDM2B, UBE2A, DRC7, PPP1R12B, FAM107A, CYP26B1, STOM, ERBB3, MINK1, PILRB, C19orf12, KLC4, CSRP2, SNRPN, SMAD3, ITGA10, CDIP1, NIN, SEMA4F, HECW2, PTPN9, DIMT1, SERPINB3, CITED2, SLC19A1, ZNF25, PABPC1L, TMEM147, TATDN2, PCNX1, AMELX, SLFN11, GPHB5, CD55, IGF1R, BAIAP3, PTPN2, PVRIG, KLF8, DIXDC1, KIF9, ARHGEF40, SACK1A, RTN4R, LLGL1, PGGT1B, NUP62, TMX4, NRP1, RECQL4, PPP2R3C, GPR68, ATXN1, SCIN, KMT5A, NKG7, KLHL7, FAM171B, PYHIN1, NSMCE4A, DRAXIN, GAREM2, HIGD2A, IL1R2, MCM9, RASA3, SRSF7, VSTM2A, COL5A2, KDM5B, PSG2, TOMM40, INTS15, PAOX, CNOT4, ARMC6, PHACTR4, CLSTN2, PHKA2, ACOX3, LDLR, ZNF516, LPAR5, CPD, KLHL25, ARG1, MRS2, TMCC3, NEUROD2, EXTL3, TET2, MAP4K4, RUSC1, NAPG, SH3RF3, ACSL5, NR6A1, SCEL, DRICH1, SLC45A4, BHLHE40, HIP1

Column: 41397_2021_237_MOESM2_ESM.xlsx-Table_S2-Unnamed_98
Caption: of these were deemed to pass the stringency criteria required for predictive value (Table **S1A–E**)  Supplemental Tables
Genes (264): RNF11, ISG20L2, VIPR2, C16orf46, ACOT4, LIMS3, AVPR1A, LZTFL1, PDK3, SLC44A1, GGT5, CHRM3, RPS15A, TSNAXIP1, STK38L, FAM186A, NFX1, OR2L2, SLC2A1, PERP, DMPK, TMEM256, PRKCE, CCIN, PIK3R5, PSEN1, CGN, CTNNAL1, ANKRD35, FLRT1, CREB1, PCNX1, SLC8A1, PAPOLA, MKS1, IL36B, DNAI3, SEL1L, SFTPC, RTN4IP1, NXPE3, LRRC70, PPM1A, BRD10, DPF1, GSTK1, JSRP1, ARHGEF4, RAVER2, ACY3, ARHGEF38, PPP3CA, POLR3G, FBXO30, MARCHF6, CHMP1B, PDCD10, MATR3, STX6, EPRS1, ACSF2, WDR26, ZAN, SELENOT, GAB1, ANGPT2, ACKR5, YIPF2, SACK1G, FOXO3B, NR5A2, NDRG3, TRIP12, MAP3K2, FGFR1, CGRRF1, SEC23B, CCSAP, ATP9A, ADRA2C, IDH2, MLX, ATP2B1, LIMCH1, ZNF521, NOX1, HOOK3, ALCAM, WDHD1, SMC1A, PGAP2, LRRK2, ADAMTSL3, GRIK2, DCUN1D3, ARHGEF12, XK, CRX, COL4A4, FBXL6, SRSF1, MAP7, SEC14L4, RNF187, CRB2, EFEMP1, AFDN, GHRHR, CD2AP, GPR78, DNA2, ASB13, GSDMB, SPECC1, NUDT4, MUC12, C1QTNF6, ZNF683, OSBPL5, GNRH1, ZC3H13, TMEM272, ITGA2, BNIP3L, FSD1L, CDK13, HDAC6, DRC11, PEX11G, LHX4, CCL13, DYNC1I1, MBNL3, RANGAP1, CLCN2, YPEL2, UQCR11, SLK, FEM1C, GSTM5, SRRM4, CISD2, SLC10A7, ERBB3, BRWD1, GTF2A1, ZHX3, CABLES1, TNRC6A, GTF3C3, CD46, UBN2, NUFIP2, ATP11B, USP12, OR1J2, WDR59, ABCA1, HES6, TMED9, CASR, ALS2, ADARB1, FUS, ATAD2B, ARF6, LHX9, ST6GALNAC5, HYCC2, PKN2, DNAJA4, PPP4R4, ZRANB1, GYPA, USP9X, ARHGAP22, HS6ST1, TCP11L2, AGO2, CRHR1, SOX6, IL18BP, ZFYVE16, PGR, VPS33B, RAB3IP, FGGY, DRD4, GPR3, TINF2, FIS1, MAN1A1, MYOG, TSPAN12, JPH2, ARL17B, ANKRD39, PFDN6, PHF20L1, PANX3, CD28, ALDH3A2, IL1R1, RBX1, HEXD, NRXN3, TMC5, TEAD2, STARD9, SEC62, ABCB9, MTA2, WDR37, HDAC9, ELL2, RNF31, NOL6, LONRF1, ASIC1, SNCA, PHGR1, INTS14, SNX3, PBX2, CALM1, SWT1, VWA1, SNRNP200, GLIPR1, PPP1CB, PDE6D, SRGAP3, FARP1, TFDP1, RRH, SPRED1, KIF7, YIPF6, YOD1, OSBPL8, TRAK2, MSI2, CSHL1, TMEM170B, DENND2C, ANK1, ATP5MJ, GARIN3, SKIC3, RIOK3, ITPR2, ITGB1BP2, CDC5L, TTN, RB1CC1, OR7A10, KAT2B, FN1, ARL4A, KRAS, TM9SF3, CHD2, MRTFB, RGS9

Column: 41397_2021_237_MOESM2_ESM.xlsx-Table_S2-Unnamed_100
Caption: of these were deemed to pass the stringency criteria required for predictive value (Table **S1A–E**)  Supplemental Tables
Genes (488): RAB37, SLC25A29, RNF145, RETREG3, CCDC40, ADRA2C, CHRNA4, GK, PKLR, HIRIP3, SPAG17, POMT1, AP2A2, SF1, COQ4, CLIC5, SIVA1, SPG7, LRP11, IKBKB, NCS1, DDB1, HSBP1, LOC728743, PI4KB, RHOT2, CACNA1I, SYT15, TGM2, SLC39A13, RCC1L, KCNA10, GMDS, TMCO4, HNF4A, LMBRD1, CARD10, SEZ6, TRMT1, TMC8, PSMD2, DUOXA2, RAP1A, ACAD10, APEH, P3H3, HYCC2, CASP8AP2, OGG1, TBC1D13, PRRX2, PPP2R1B, VPS4A, STAC, MAP2K2, LETM1, ADM2, ARVCF, NIPBL, EIF3B, KLK4, HDGFL2, IGSF10, NDUFB10, CDK5R1, ASPH, NPAS4, NDUFB3, SEMA4G, SMG9, VEGFA, DCAF1, LAMTOR3, B3GAT3, MYT1L, TMEM201, CBX6, A2ML1, HNMT, IKZF3, MAP4K1, CYB561, PTCD3, SFXN4, LIMS1, BCL2A1, PMPCA, SEMA6D, ELAC2, KLHL2, NSD2, CAMSAP1, DRC1, EXOSC3, ANXA7, HACL2, CLN8, GAD2, HSPBP1, BCAN, SOS2, CEP128, LATS2, EVC, ANKRD13C, SLC35C1, DHX30, RC3H1, NFATC3, HRAS, MYL10, DHX29, SHMT1, APOH, TMEM168, ELOF1, ZBTB40, C6orf52, ATP11A, ACAA2, TBX3, DBP, REN, PDPN, ZNRD2, ANKMY1, CFAP68, MYO9A, CARF, OR3A1, NEK1, RNH1, PPM1G, CEP43, DDX54, ZNF169, PPP1R9A, PPAN, SMPD1, CIMAP1D, FPGS, FEM1A, DHCR7, SDR9C7, EVA1C, ASB10, PCBP2, P2RX7, LGI1, NELFA, TMEM71, PRG2, VASH1, CDK13, VAPA, TBL3, SH2D3A, GIPC3, ENDOG, TPSAB1, MAP1LC3B2, TASOR2, RORA, SARS2, DEF6, TFG, JADE2, TMEM97, B3GNT5, FITM2, DCAF13, NABP1, NAXE, VARS1, PUF60, KDSR, USP36, LCA5, APOA5, INTS9, ZIC2, BOLA1, VAV3, CDC25B, NOXO1, DDX28, S100A8, PCSK7, AP3D1, FAM53A, RGN, CRK, PHTF1, TRAP1, PTCD1, LRRFIP1, ELAVL4, NUP93, FSD2, TM4SF5, SCRN3, BIN1, RIBC2, ZCCHC4, TRIQK, CDKAL1, TEX264, PCNX2, TMED5, EFCAB13, STAB2, PRMT7, TFEC, PIEZO1, RDH11, ZNF512B, BLTP3B, RUSF1, SRM, BCOR, MECR, FMNL2, QKI, UBE2B, METTL13, HTRA1, CA9, SAMM50, SLC5A4, ALKBH5, PDCD1, SBF2, MMD2, DIPK2A, ZBED8L, SNX17, PWP2, TMEM259, ARHGAP11A, MCL1, BMP2K, C18orf32, TDRKH, MRPS2, TXLNA, SLC25A38, ILF3, EIF4ENIF1, ABCD4, SMYD2, NUP210, UBE2D1, DNAH9, LY9, AGXT2, CC2D1B, SMCR8, QTMAN, NDRG3, HIF1A, STK38L, LRRC17, ZNF526, SNX13, ECHDC2, EIF1, EXOC6, TEAD2, EPB41L4B, MTM1, SYPL2, LAS1L, NCAPH2, NDUFV1, XYLT2, RBFOX3, CD320, H2AB3, L3MBTL1, LILRA5, GNG10, RABGGTA, BICD2, RPS19, VPS35L, TBCD, FAM174B, TMEM63A, SFTA2, KCNN4, PANK4, KXD1, IL11RA, KCNK10, MZF1, TMEM109, ADAMTS6, CDC40, SUPT20H, UBE2K, DRD3, BET1L, TMC6, KIF5C, RAB3B, MIER1, ITGB4, TSC22D1, GPI, RNASE4, MYCBP, PHC3, LIME1, POLH, POLDIP2, USP11, TMEM72, CLEC2B, FOXP4, SNRPA, SFT2D1, NOS1, NEK11, FKRP, ATXN7L2, SH2B1, RMC1, STYXL1, SRRM1, STK11IP, IL16, MED6, YLPM1, OR51I2, RAI1, NTN1, ATP10A, PLCG1, DRG2, HACD4, UBE2V1, RAB33B, RNF141, PPP2R5A, TRERF1, SHC3, PELI1, CCDC86, FMN2, GRM8, MAZ, NPIPB3, PELP1, MFNG, QTRT1, ENO1, TLE4, MOSPD2, RPS27L, C1RL, LRRC39, TSPAN2, TMEM129, RNMT, TNFRSF25, LRRC41, ALDH1B1, FARSA, PRPF31, ARHGAP24, SEPTIN1, EIF5A, ERI2, SUN2, ABCF1, ARL6IP6, ZNF335, MIEF2, MAML3, ZNF554, RCBTB1, MINDY3, PLD6, CXCR3, PLA2G4F, ZBTB34, ESYT2, DCAF8, ZNF160, KCND3, PXK, FUS, HSD17B11, EXT1, TP53I13, CSPG5, SYNPO2, SMARCA4, ZSCAN2, FXN, CCDC148, CD6, DHX40, ATIC, IPMK, PPM1D, DDX17, ME2, INTS11, SKIC3, PRELP, PDE6B, NKAIN1, NES, EXOSC4, LRRC27, LY96, MPIG6B, SLC30A1, TRPS1, POLRMT, MCPH1, C1GALT1C1, FNDC3B, NOP56, LTBP4, TET2, ELOVL5, HBP1, DRC8, BAZ1A, DBT, HTRA2, PUS1, ACSF3, SAMD14, NSG1, CALML3, TRPM8, YIPF2, SYTL1, AAK1, LRRC8A, TMEM185A, TRAF3IP3, SYDE1, PDCD11, RNF17, ADCK2, FGF22, ABCF2, GNAI3, GTF3C2, PSG1, PTPN7, B3GNT7, TOP1MT, PGAM5, SIGIRR, SLAMF1, NAPRT, EDF1, N4BP2L2, UNC13A, DHDDS, USF3, UNC13B, WDR1, SIGMAR1, IMP4, ACAP1, MDH2, FBXO31, DMP1, SYNM, KPNA1, CES3, CAD, OBSL1, TAF3, EIF4G1, BROX, INTS8, IFT25, SYNJ1, RAB40C, ERCC6L, YARS1

Column: 41397_2021_237_MOESM2_ESM.xlsx-Table_S2-Unnamed_102
Caption: of these were deemed to pass the stringency criteria required for predictive value (Table **S1A–E**)  Supplemental Tables
Genes (201): GAD1, TRNAU1AP, CCDC50, RIMBP2, SERP2, SERPINA9, ERVV-1, TTLL5, CCDC9B, SLC35D4, MBTPS1, NKAPD1, BICD1, ZNF148, SETD6, NAV1, C6orf118, HAUS2, ATXN2L, ZNF19, FRMD4A, MROH7, NKX3-2, PREP, PIP5K1A, MTRR, COLEC10, KIF7, DNASE1, MEDAG, SMTN, LTBP1, LSM14B, WNT9B, TJP2, APOC4, NDUFS1, SMC3, TAF6L, SLC13A4, ST3GAL3, KHDC1L, ZBED2, PIGT, SREBF2, TNN, HYI, SMARCA2, TXLNB, CD72, TMEM230, ZNF703, TAS2R13, TNMD, SLCO1A2, IFFO1, YAE1, ELF3, CCNO, ZFHX3, BFSP1, BHLHE40, POLE3, C1S, KIF16B, CSNK1G2, SNAPC4, SCARA3, AURKA, NSL1, CCDC150, BANK1, CALHM5, COG1, EXOC3, PHOX2B, ZFPM1, SULT1A1, RAD54L, FAM47A, RPL37A, FER, SH3RF2, LOXL1, LHCGR, NTRK3, MASP2, SPRED1, EHF, SYPL1, ESRRB, XRCC2, PSG2, MGLL, MAG, FBXW12, EGLN3, DHRS11, TERF2, SLC22A7, TMEM218, HPGD, AAGAB, MTSS2, MFN2, HLA-DOB, ARHGEF11, CALM2, TRPV4, PCNP, CCR6, PDIA2, ASPG, ATAD2B, SUCLG2, CCDC17, MAGEF1, DUSP4, ERG, CARD14, TGIF1, MUC4, RHOBTB3, ESR1, CNDP1, PPP2CA, WDR88, UQCRB, RASGEF1A, OR2W1, PHKG2, MYO6, SOCS1, CDC50B, NPAT, ZNF25, MRPL19, ZNF219, SCN3A, YEATS2, MMP11, ATP1B4, SLC30A2, GNL3L, GRHPR, BHMT, RYR1, CD1C, ATRNL1, MED23, PLIN2, PPP2R2C, PLEKHB1, VPS37D, MEAF6, DUSP7, ERICH1, MINDY1, NPDC1, RFC3, VIL1, CASP14, CREM, PSMD10, ZSCAN20, HDDC2, GUCY1A1, AKT2, TAC4, TUBA4B, SLC37A1, PPM1H, MPL, CMTM4, LATS2, FCRLA, CETP, ZC3H7B, CTDSPL, XIAP, RPL38, LYRM2, CFAP92, MYO16, NLGN3, SEZ6L, MAP7, ADAM17, ZIC1, PIK3CA, UBTD2, SLC6A6, ITGB3, PIGO, PLCXD3, TSR1, HTR2B, STRADA, LRRC40, HECW2, CD79A

Column: 41397_2021_237_MOESM2_ESM.xlsx-Table_S4-Unnamed_6
Caption: of these were deemed to pass the stringency criteria required for predictive value (Table **S1A–E**)  Supplemental Tables
Genes (64): UBC, TSC22D1, LMTK2, BTRC, RGS11, VAC14, SMAD3, GOSR2, DDA1, RAPGEF1, EZH2, PTN, GDNF, NRAS, BAD, NCOA1, ASB13, TRPC7, PSMA1, ZMIZ2, RGL2, RBX1, NLRP1, FAM117B, TRAPPC14, EZH1, ATG12, FOSL1, STX1A, COPS5, TXLNA, PRAME, SGTA, APP, SPRY4, LRRFIP1, PAPPA, MRPL23, PRKCA, SDR16C5, POFUT2, ACVRL1, AKAP19, EPRS1, KCNQ3, HDAC6, DYRK1A, CREBBP, RLN3, SESN2, HECW2, MS4A12, YWHAQ, CABIN1, ASH2L, IGFBP4, ESM1, ITGB5, SF3B1, CDK5, TCF3, LPAR2, CBL, NIPSNAP3A

Column: 41397_2021_237_MOESM2_ESM.xlsx-Table_S4-Unnamed_7
Caption: of these were deemed to pass the stringency criteria required for predictive value (Table **S1A–E**)  Supplemental Tables
Genes (29): ZSWIM8, RPS20, NAPEPLD, CDC25A, CSNK2B, SAMD4B, DDX1, TTN, EXTL1, KRTAP10-9, CUL4B, ZXDC, PTK2, MEF2B, SESN2, MARK3, USP22, ASB10, ALK, SMARCA4, KRAS, ITGAL, ATXN1, VCP, HDAC1, STX6, TXLNB, SMAD2, AR

Column: 41397_2021_237_MOESM2_ESM.xlsx-Table_S4-Unnamed_8
Caption: of these were deemed to pass the stringency criteria required for predictive value (Table **S1A–E**)  Supplemental Tables
Genes (25): COP1, TTN, CHCHD3, RNF7, STXBP5, SHC1, PRKACA, GSE1, DNM1, PFDN1, RPL15, EP300, RPS15, EVC2, PPP1R3B, SHMT2, KRTAP10-3, FADD, RAC1, PRKDC, HSP90AA1, POLA2, SELENOV, ATXN1, YWHAB

Column: 41397_2021_237_MOESM2_ESM.xlsx-Table_S4-Unnamed_9
Caption: of these were deemed to pass the stringency criteria required for predictive value (Table **S1A–E**)  Supplemental Tables
Genes (26): ESR2, GSE1, ELOB, MRPL12, TK1, KAT5, FDX2, TFAP4, CFTR, SHMT2, BCAR1, SRRM2, DYNC1H1, TNNI3, SMAD4, BANP, BARD1, KDM6B, BCL2, KRTAP4-12, TUBGCP6, EP300, BANF1, COPS3, PRKCB, ZBTB7A
